Source: Rummagene, which extracts columns of genes from supplementary tables. Genes are given as human symbols even where the study used another organism, and not in the table's order.

Genes (5): GAPDH, LAMP1, LAMP2, TFE3, TFEB
Column: jci-136-206334-s116.pdf-1-Unnamed_0

Genes (5): HNF4A, KRT19, SOX9, TFEB, YAP1
Column: jci-136-206334-s118.xlsx-SFigure9C-MARKER

Paper: PMC13626827
